Paper: PMC2979299
Source: Rummagene, which extracts columns of genes from supplementary tables. Genes are given as human symbols even where the study used another organism, and not in the table's order.

Column: v1.xml-Table_1-Cofactor
Genes (9): CIB1, DAXX, HIRA, IPO13, MSX1, POU3F2, RAD23B, SOX10, TLE4
